Paper: PMC8940215
Source: Rummagene, which extracts columns of genes from supplementary tables. Genes are given as human symbols even where the study used another organism, and not in the table's order.

Column: Table1.XLSX-Unique_C-term_D_X_sites-Gene_Name; Table1.XLSX-Uniprot-Gene_Name; Table1.XLSX-C-term_D_X_Cleavage_Events-Gene_Name; Table1.XLSX-C-term_D_X_peptides-Gene_Name
Caption: Click here for additional data file
Genes (344): AAK1, AARS1, ACAT1, ACLY, ACO2, ACOX1, ACTG1, ACTN4, ACTR3, ADAP1, ADH4, ADSS2, AFP, AHCY, AKAP12, AKAP8L, AKR1D1, AKR1E2, ALAD, ALDOC, ALG14, ALYREF, ANXA5, AP2A2, AP3B2, APOA1, APOO, AQR, ARF1, ARL8A, ARMC1, ARPC1A, ASPSCR1, ATP1A3, ATP5F1B, ATP5F1C, ATP5MF, ATP6V1B2, ATP6V1C1, ATP6V1E1, ATP6V1G1, BANF1, BASP1, BLMH, C1QBP, CACNA2D3, CALR, CAMK2D, CASP3, CCT2, CCT4, CCT5, CCT6A, CCT7, CCT8, CD99L2, CFL2, CHMP5, CIRBP, CKB, CLASP1, CLTB, CLTC, CNTN1, CNTN2, COPB1, COPB2, CORO1C, COTL1, COX4I1, CPSF6, CRABP1, CRIP2, CS, CSNK2A1, CSTB, CTSB, CTSD, CYB5R1, CYP51A1, DBN1, DCTN4, DCX, DDAH1, DDB1, DDI2, DDOST, DDX39B, DDX3X, DHX15, DKC1, DNAJA2, DNAJB6, DNM1, DPYSL4, DPYSL5, DSTN, DYNC1H1, DYNC1I2, DYNC1LI2, EEF1A1, EEF1A2, EEF1B2, EEF1D, EEF2, EIF3B, EIF3F, EIF3H, EIF4A2, EIF4H, EIF5A, ELAVL4, ELOC, EML4, ENO1, EPB41L1, ERI3, ETFA, FABP7, FASN, FASTKD4, FDPS, FH, FKBP4, FLNB, FNBP1L, FSCN1, FSD1, FUBP1, GABARAP, GAP43, GAPDH, GDI1, GLO1, GNAO1, GNB1, GOT1, GOT2, GSR, HDAC2, HMGB1, HMGCS1, HMOX2, HNRNPA2B1, HNRNPA3, HNRNPH2, HNRNPK, HNRNPR, HNRNPU, HSD17B10, HSP90AA1, HSPA12A, HSPA8, HSPD1, HSPE1, IDH1, IDI1, ITGA6, KIF1A, KPNB1, L1CAM, LBR, LDHB, LGALSL, LYZ, MAP1B, MAP1S, MAP2, MAP4, MAP6, MAPK1, MAPRE1, MAPT, MARCKSL1, MATR3, MCAM, MCAT, MDH1, MDH2, MESD, MIF, MLLT11, MMP15, MSMO1, MSN, MT-CO2, MT-CYB, MTMR3, MTPN, MYL4, NAA10, NAP1L1, NCALD, NCAM1, NDRG4, NDUFA10, NDUFS3, NDUFV1, NME2, NUTF2, OXCT1, P4HB, PA2G4, PAFAH1B2, PDIA3, PDIA6, PDXP, PEBP1, PFKP, PGAM1, PGD, PGK2, PGM2L1, PGPEP1, PHB2, PIP4K2A, PKLR, PLCB4, PLXDC2, PPA1, PPIA, PPIB, PPID, PPIF, PPME1, PPP1CA, PPP2CA, PRDX1, PRDX3, PRDX6, PRPF8, PRPS1L1, PSMA1, PSMA7, PSMD13, PSMD3, PTBP2, PTDSS1, PTGES2, PTMA, PTPA, PWP1, PYGB, RAB1B, RAB21, RAB2A, RACK1, RBBP4, RBM4, RBMXL1, RCN1, RCN2, RHOA, RPE, RPL10A, RPL22, RPL22L1, RPL23A, RPL27, RPL27A, RPL28, RPL3, RPL31, RPL4, RPL9, RPLP0, RPN2, RPS10, RPS13, RPS16, RPS19, RPS2, RPS24, RPS25, RPS27, RPS27A, RPS28, RPS3, RPS5, RPS6, RPS7, RPS8, RTN1, RTN4, SEPTIN3, SEPTIN7, SET, SFPQ, SH3BGRL, SH3GL1, SHROOM2, SKIC8, SKP1, SLC1A3, SLC25A22, SLC25A6, SNAP23, SNRPF, SNX32, SOD1, SORT1, SPTAN1, SPTBN1, SRSF1, SRSF6, STIP1, STMN1, SUMO3, SYN2, SYNCRIP, TARDBP, TCP1, TF, TKTL1, TMPO, TMSB15B, TNC, TPI1, TPT1, TRIB3, TSTD1, TTR, TUBA1A, TUBB, TUFM, UCHL1, UGGT1, UPF1, UQCRB, UQCRC1, UQCRC2, UQCRFS1, USO1, USP14, USP5, USP7, VCP, VDAC2, VDAC3, VIM, WDR1, WDR44, YBX1, YWHAZ

Column: Table1.XLSX-SCoC_proteins-Gene_names
Caption: Click here for additional data file
Genes (5): EPB41L1, SPTAN1, SPTBN1, TUBA1A, VIM

Column: Table1.XLSX-D_X_peptides-Gene_Name
Caption: Click here for additional data file
Genes (515): AAK1, AARS1, ABCB8, ACADL, ACAT1, ACLY, ACO2, ACOX1, ACTG1, ACTL6B, ACTN4, ACTR1A, ACTR2, ACTR3, ADAP1, ADD1, ADH4, ADSS2, AFG3L2, AFP, AHCY, AKAP12, AKAP8L, AKR1D1, AKR1E2, ALAD, ALB, ALDOC, ALG14, ALYREF, ANP32A, ANXA5, AP2A2, AP2B1, AP3B2, APOA1, APOO, APP, AQR, ARF1, ARL8A, ARMC1, ARPC1A, ASPSCR1, ATP1A3, ATP1B1, ATP2A2, ATP5F1B, ATP5F1C, ATP5MF, ATP6V1B2, ATP6V1C1, ATP6V1E1, ATP6V1G1, BANF1, BASP1, BCLAF1, BLMH, C1GALT1, C1QBP, CACNA1B, CACNA2D3, CALM1, CALR, CAMK2D, CANX, CAPZA2, CASK, CASP3, CCT2, CCT3, CCT4, CCT5, CCT6A, CCT7, CCT8, CD99L2, CDC42, CDC42BPB, CFL2, CHMP5, CIRBP, CKB, CLASP1, CLTB, CLTC, CNTN1, CNTN2, CNTNAP1, COPA, COPB1, COPB2, COPG1, COQ5, CORO1C, COTL1, COX4I1, COX5A, COXFA4, CPSF6, CRABP1, CRIP2, CROT, CS, CSNK2A1, CSTB, CTBP1, CTDP1, CTSB, CTSC, CTSD, CUL5, CYB5B, CYB5R1, CYCS, CYFIP1, CYP51A1, DARS1, DBN1, DCTN4, DCX, DDAH1, DDB1, DDI2, DDOST, DDX39B, DDX3X, DENND4A, DHX15, DKC1, DLD, DNAJA2, DNAJB6, DNAJC11, DNAJC8, DNM1, DNM1L, DOP1B, DPYSL4, DPYSL5, DSTN, DYNC1H1, DYNC1I2, DYNC1LI2, DYNLL2, EDC4, EEF1A1, EEF1A2, EEF1B2, EEF1D, EEF2, EIF3B, EIF3F, EIF3H, EIF4A2, EIF4H, EIF5A, ELAVL4, ELOC, ELP4, EML4, ENAH, ENO1, ENTPD5, EPB41L1, ERI3, ETFA, FABP5, FABP7, FAM169A, FASN, FASTKD4, FDPS, FH, FKBP4, FLNB, FN1, FNBP1L, FSCN1, FSD1, FUBP1, FUS, G3BP2, GAB1, GABARAP, GAP43, GAPDH, GDI1, GLO1, GMDS, GNAO1, GNB1, GNPDA2, GOLGB1, GOSR2, GOT1, GOT2, GSR, GSTM3, GUSB, H2AX, HDAC2, HDLBP, HMGB1, HMGCS1, HMGN5, HMOX2, HNRNPA2B1, HNRNPA3, HNRNPAB, HNRNPDL, HNRNPH2, HNRNPH3, HNRNPK, HNRNPR, HNRNPU, HSD17B10, HSP90AA1, HSPA12A, HSPA4L, HSPA8, HSPD1, HSPE1, HSPG2, IDH1, IDI1, IGF1R, IGF2BP3, INPP5F, IRF2BPL, ITGA6, JPT1, KIF1A, KIF3A, KIRREL3, KPNB1, L1CAM, LAMTOR1, LBR, LDHB, LGALSL, LSS, LYZ, MAGOH, MAP1B, MAP1S, MAP2, MAP4, MAP6, MAPK1, MAPRE1, MAPT, MARCKS, MARCKSL1, MATR3, MCAM, MCAT, MDH1, MDH2, MESD, MIF, MLLT11, MMP15, MRPS25, MRPS31, MSMO1, MSN, MT-CO1, MT-CO2, MT-CYB, MTMR3, MTPN, MTX2, MYH10, MYL4, MYO1A, MYO9A, NAA10, NAP1L1, NBEA, NCALD, NCAM1, NCS1, NDRG4, NDUFA10, NDUFA8, NDUFB9, NDUFS2, NDUFS3, NDUFV1, NEDD4L, NME2, NMT2, NOP58, NPLOC4, NSFL1C, NT5DC3, NUCB2, NUCLEOLIN, NUDT14, NUDT16L1, NUTF2, OLA1, OXCT1, P4HB, PA2G4, PABPC1, PAFAH1B2, PALM, PAPSS1, PARK7, PARP1, PDCD6IP, PDHB, PDIA3, PDIA6, PDXP, PEBP1, PEDS1, PFKP, PGAM1, PGD, PGK2, PGM2L1, PGPEP1, PGRMC1, PHB2, PHGDH, PIGG, PIN1, PIP4K2A, PKLR, PLCB4, PLXDC2, POFUT1, PPA1, PPCS, PPIA, PPIB, PPID, PPIE, PPIF, PPL, PPME1, PPP1CA, PPP2CA, PRDX1, PRDX3, PRDX6, PREP, PRKAR2A, PRKCI, PRMT1, PRPF8, PRPS1L1, PSMA1, PSMA3, PSMA5, PSMA7, PSMB1, PSMD13, PSMD3, PSMD7, PTBP2, PTDSS1, PTGES2, PTGES3, PTMA, PTPA, PUS1, PWP1, PYGB, RAB1B, RAB21, RAB2A, RACK1, RBBP4, RBM4, RBM8A, RBMXL1, RCN1, RCN2, RHOA, RPE, RPL10A, RPL11, RPL12, RPL15, RPL22, RPL22L1, RPL23A, RPL27, RPL27A, RPL28, RPL3, RPL31, RPL32, RPL4, RPL6, RPL7, RPL8, RPL9, RPLP0, RPN2, RPS10, RPS13, RPS16, RPS19, RPS2, RPS24, RPS25, RPS26, RPS27, RPS27A, RPS28, RPS3, RPS3A, RPS4X, RPS5, RPS6, RPS7, RPS8, RPSA, RTN1, RTN4, SCRN1, SEC23IP, SENP6, SEPTIN3, SEPTIN7, SERBP1, SET, SF3B3, SF3B4, SFPQ, SH3BGRL, SH3GL1, SHROOM2, SIPA1L2, SKIC8, SKP1, SLC1A3, SLC25A13, SLC25A22, SLC25A6, SNAP23, SNRPF, SNX32, SOD1, SORT1, SPECC1L, SPTAN1, SPTBN1, SRSF1, SRSF6, SSR2, SST, STAU1, STIP1, STMN1, STX8, STXBP1, SUMO2, SUMO3, SYN2, SYNCRIP, SZT2, TALDO1, TARDBP, TCP1, TF, TKTL1, TMEM63C, TMPO, TMSB15B, TMSB4X, TNC, TNPO3, TPI1, TPT1, TRIB3, TRIO, TRNT1, TSC2, TSN, TSTD1, TTR, TUBA1A, TUBB, TUFM, TXNDC17, UAP1, UBE2N, UCHL1, UGGT1, UPF1, UQCRB, UQCRC1, UQCRC2, UQCRFS1, USO1, USP14, USP5, USP7, VAC14, VCAN, VCP, VDAC2, VDAC3, VIM, VKORC1L1, WDR1, WDR44, YBX1, YWHAZ

Column: Table1.XLSX-Semi-tryptic_peptides-Gene_Name
Caption: Click here for additional data file
Genes (834): AAK1, AARS1, ABCB8, ABCE1, ACAD11, ACADL, ACAT1, ACLY, ACO2, ACOX1, ACSF3, ACSL4, ACSL6, ACTG1, ACTL6B, ACTN4, ACTR1A, ACTR2, ACTR3, ADAP1, ADCY9, ADD1, ADGRB1, ADH4, ADSS2, AFF4, AFG3L2, AFP, AGO1, AHCY, AK4, AK5, AKAP12, AKAP8L, AKAP9, AKR1B1, AKR1D1, AKR1E2, AKTIP, ALAD, ALB, ALDH1L2, ALDH4A1, ALDH9A1, ALDOC, ALG14, ALYREF, AMPH, ANK2, ANKRD13B, ANP32A, ANXA5, AP2A2, AP2B1, AP2M1, AP3B2, APOA1, APOC3, APOO, APP, AQR, ARF1, ARFGAP3, ARFGEF2, ARL8A, ARMC1, ARPC1A, ASPHD1, ASPSCR1, ATP1A3, ATP1B1, ATP2A2, ATP5F1B, ATP5F1C, ATP5MF, ATP5PB, ATP5PO, ATP6V0A1, ATP6V1B2, ATP6V1C1, ATP6V1E1, ATP6V1G1, ATR, BANF1, BASP1, BCAN, BCLAF1, BLMH, BTF3L4, BZW2, C1GALT1, C1QBP, CACNA1B, CACNA2D3, CAD, CALB2, CALM1, CALR, CAMK2D, CANX, CAPZA2, CASK, CASKIN1, CASP3, CCDC85A, CCNT1, CCP110, CCT2, CCT3, CCT4, CCT5, CCT6A, CCT7, CCT8, CCZ1, CD99L2, CDC42, CDC42BPB, CDK11B, CEP170, CEP290, CFL2, CHCHD6, CHMP5, CIAPIN1, CIRBP, CKB, CLASP1, CLCC1, CLCN6, CLSTN1, CLTB, CLTC, CMTR1, CNOT11, CNTFR, CNTN1, CNTN2, CNTNAP1, COL4A1, COL5A1, COPA, COPB1, COPB2, COPG1, COQ5, CORO1C, COTL1, COX4I1, COX5A, COX6A1, COX6B1, COX7A2L, COX7C, COXFA4, CPSF2, CPSF6, CPT2, CRABP1, CRIP2, CRNKL1, CROT, CS, CSNK2A1, CSNK2B, CSTB, CTBP1, CTDP1, CTH, CTPS1, CTR9, CTSB, CTSC, CTSD, CTSZ, CTTN, CUL5, CYB5B, CYB5R1, CYCS, CYFIP1, CYP51A1, DARS1, DBN1, DCTN4, DCX, DDAH1, DDB1, DDI2, DDOST, DDTL, DDX23, DDX39B, DDX3X, DDX42, DENND4A, DHX15, DKC1, DLD, DMXL2, DNAH5, DNAJA2, DNAJB6, DNAJC10, DNAJC11, DNAJC8, DNM1, DNM1L, DOCK10, DOP1B, DPYSL4, DPYSL5, DSTN, DTNA, DYNC1H1, DYNC1I2, DYNC1LI2, DYNC2H1, DYNLL2, EDC4, EEF1A1, EEF1A2, EEF1B2, EEF1D, EEF2, EEPD1, EIF3B, EIF3F, EIF3H, EIF4A2, EIF4B, EIF4G2, EIF4H, EIF5A, EIF5B, ELAVL4, ELOC, ELP4, EMC1, EML4, ENAH, ENO1, ENTPD5, EPB41L1, EPRS1, ERC1, ERI3, ERP29, ERP44, ETFA, EXOC1, EXOSC5, FAAP100, FABP5, FABP7, FAM169A, FARP1, FASN, FASTKD4, FAU, FBXO41, FDPS, FERMT2, FGD4, FH, FHIP2A, FKBP3, FKBP4, FLNB, FN1, FNBP1L, FSCN1, FSD1, FUBP1, FUS, FXR1, G3BP2, GAB1, GABARAP, GAP43, GAPDH, GDI1, GEMIN2, GLG1, GLO1, GLRX3, GLRX5, GLUD2, GMDS, GMFB, GNAO1, GNB1, GNG7, GNPDA2, GOLGB1, GOSR2, GOT1, GOT2, GPHN, GPI, GRB2, GSPT2, GSR, GSTM3, GUSB, H2AX, HADH, HADHA, HDAC10, HDAC2, HDLBP, HECTD1, HECTD4, HIBCH, HMGB1, HMGCR, HMGCS1, HMGN5, HMOX2, HNRNPA2B1, HNRNPA3, HNRNPAB, HNRNPDL, HNRNPH2, HNRNPH3, HNRNPK, HNRNPR, HNRNPU, HS2ST1, HSD17B10, HSD17B7, HSP90AA1, HSPA12A, HSPA4L, HSPA8, HSPD1, HSPE1, HSPG2, IDH1, IDI1, IGF1R, IGF2BP3, IGSF9, IMMT, INPP5F, IPO9, IQCH, IQGAP3, IRF2BPL, ISY1, ITGA6, JPT1, KCTD12, KCTD15, KIF1A, KIF2A, KIF3A, KIRREL3, KLC1, KLHL15, KLHL9, KPNA1, KPNB1, KTN1, L1CAM, LAMC1, LAMTOR1, LBR, LDHB, LGALSL, LLGL2, LMAN2, LONP1, LRRC40, LRRC59, LSS, LYZ, MACF1, MAGOH, MAP1A, MAP1B, MAP1S, MAP2, MAP4, MAP6, MAP7D3, MAPK1, MAPRE1, MAPT, MARCKS, MARCKSL1, MATR3, MCAM, MCAT, MCU, MDH1, MDH2, MDN1, MED18, MESD, MIA2, MIF, MIPEP, MLLT11, MMGT1, MMP15, MOGS, MPRIP, MRPL23, MRPS22, MRPS25, MRPS27, MRPS31, MRPS5, MSMO1, MSN, MT-CO1, MT-CO2, MT-CYB, MT-ND4, MTCH2, MTHFD1L, MTMR14, MTMR3, MTPN, MTX2, MXRA8, MYCBP2, MYDGF, MYH10, MYL4, MYO18A, MYO1A, MYO5A, MYO9A, NAA10, NAE1, NAP1L1, NARS1, NASP, NAV1, NBEA, NCALD, NCAM1, NCAN, NCS1, NDRG4, NDUFA10, NDUFA8, NDUFA9, NDUFB9, NDUFS2, NDUFS3, NDUFS7, NDUFV1, NDUFV2, NEDD4L, NEK9, NHLRC2, NID1, NIPSNAP1, NME2, NMRAL1, NMT2, NOP58, NPEPL1, NPLOC4, NPM1, NRCAM, NRXN1, NSFL1C, NT5DC3, NUCB2, NUCKS1, NUCLEOLIN, NUDT14, NUDT16L1, NUTF2, OBSCN, OLA1, OSBPL2, OXCT1, P4HA1, P4HB, PA2G4, PABPC1, PAFAH1B1, PAFAH1B2, PALM, PAPSS1, PARK7, PARP1, PATL1, PBDC1, PCDHA2, PCK2, PCLO, PCMT1, PDAP1, PDCD6IP, PDHA2, PDHB, PDIA3, PDIA4, PDIA6, PDXP, PEBP1, PEDS1, PFKP, PGAM1, PGD, PGK2, PGM2L1, PGPEP1, PGRMC1, PHB2, PHGDH, PIGG, PIN1, PIP4K2A, PITPNB, PKLR, PLCB4, PLCH1, PLCL1, PLIN2, PLXDC2, POFUT1, PON2, PPA1, PPCS, PPIA, PPIB, PPID, PPIE, PPIF, PPIP5K2, PPL, PPM1H, PPME1, PPP1CA, PPP1R12A, PPP2CA, PPP2R3A, PPP3CC, PPP3R1, PPP6R2, PRDX1, PRDX3, PRDX6, PREP, PRKACB, PRKAR2A, PRKCI, PRMT1, PRPF39, PRPF40A, PRPF6, PRPF8, PRPS1L1, PSD2, PSMA1, PSMA3, PSMA5, PSMA7, PSMB1, PSMB6, PSMD1, PSMD10, PSMD13, PSMD3, PSMD7, PTBP2, PTDSS1, PTGES2, PTGES3, PTK7, PTMA, PTN, PTPA, PTPN11, PUM1, PUS1, PWP1, PYCR1, PYGB, RAB1B, RAB21, RAB2A, RAB7A, RACK1, RAD21, RAN, RANBP2, RAP1B, RASA3, RBBP4, RBM4, RBM8A, RBMXL1, RCN1, RCN2, RHOA, RNF20, RNPS1, RO60, RPAP1, RPAP2, RPE, RPL10A, RPL11, RPL12, RPL15, RPL22, RPL22L1, RPL23A, RPL27, RPL27A, RPL28, RPL3, RPL31, RPL32, RPL4, RPL5, RPL6, RPL7, RPL8, RPL9, RPLP0, RPLP1, RPN1, RPN2, RPS10, RPS12, RPS13, RPS14, RPS15, RPS16, RPS19, RPS2, RPS23, RPS24, RPS25, RPS26, RPS27, RPS27A, RPS28, RPS3, RPS3A, RPS4X, RPS5, RPS6, RPS7, RPS8, RPSA, RRP12, RTN1, RTN4, RYR2, SARDH, SBNO1, SCAF8, SCRN1, SCYL2, SDHA, SDHD, SEC22B, SEC23IP, SEC24D, SEC31A, SELENOT, SENP6, SEPTIN3, SEPTIN7, SERBP1, SERPINB6, SERPINI1, SET, SF3B1, SF3B3, SF3B4, SFPQ, SH3BGRL, SH3GL1, SHROOM2, SIPA1L2, SKIC8, SKP1, SLC12A2, SLC12A4, SLC16A1, SLC1A3, SLC25A13, SLC25A22, SLC25A3, SLC25A6, SLC30A9, SLC45A3, SLC4A1, SLC7A6, SLC9A6, SMARCA2, SMC4, SNAP23, SNRNP200, SNRPF, SNX32, SOD1, SORT1, SPECC1L, SPTAN1, SPTBN1, SRP54, SRSF1, SRSF6, SSB, SSBP1, SSR2, SST, STAU1, STIP1, STMN1, STRAP, STX1A, STX8, STXBP1, SUMO2, SUMO3, SYN2, SYNCRIP, SYT4, SZT2, TALDO1, TAOK1, TARDBP, TARS1, TBK1, TCP1, TENM3, TF, TFRC, THAP12, THOC2, THRAP3, THY1, TIMM10, TKTL1, TM9SF3, TM9SF4, TMED5, TMED7, TMEM121, TMEM178B, TMEM63C, TMPO, TMSB15B, TMSB4X, TMX3, TNC, TNIP1, TNPO3, TOR1A, TPI1, TPT1, TRAPPC11, TRIB3, TRIO, TRNT1, TRPM2, TSC2, TSGA10, TSN, TSTD1, TTR, TUBA1A, TUBB, TUBGCP6, TUFM, TUSC3, TXNDC12, TXNDC17, TXNL1, UAP1, UBA7, UBAP2L, UBE2M, UBE2N, UBE2O, UBE3B, UBR7, UBTF, UCHL1, UCHL3, UGGT1, UGP2, UPF1, UQCRB, UQCRC1, UQCRC2, UQCRFS1, UQCRHL, USO1, USP14, USP25, USP5, USP6, USP7, VAC14, VCAN, VCP, VDAC2, VDAC3, VIM, VKORC1L1, VPS11, VPS26B, VPS35, WASF1, WASHC2C, WBP11, WDR1, WDR36, WDR44, WDR47, WDR70, WLS, XRN1, XRRA1, YBX1, YLPM1, YTHDC1, YWHAZ, ZCCHC8, ZNF532

Column: Table3.XLSX-Uniprot_Motif_Counts-Gene_names; Table3.XLSX-Uniprot-Gene_names
Caption: Click here for additional data file
Genes (89): ACTG1, AFP, ALB, ALDOC, ANK2, ANKS1A, APMAP, APOA1, AQR, ARF1, ATG2A, ATP1A1, ATP1A3, ATP5MF, ATRX, BASP1, BLTP2, BPTF, CAMLG, CCT7, CKB, CLASP2, CTSB, DBI, DDX1, DHX29, DLAT, DNM1, DRC1, DSTN, ENO1, FABP7, GAP43, GDI1, GDI2, GOLGB1, HBE1, HSP90AA1, HSPA8, HSPE1, IDH1, JMJD1C, KLC1, LDHB, LEMD2, LMNA, LMNB2, LRIG1, LTA4H, MAD1L1, MAPK8IP3, MAPT, MDH2, MICAL2, MIF, NAV1, NCAM1, NEFM, NPM1, PCNA, PDIA4, PGK1, PLEKHO2, PLXNA1, PPIA, PPID, PRDX1, PTMA, RAPGEF1, RBM15, RPS13, RPS7, SHROOM2, SLC1A3, SORT1, SURF6, TF, TKTL1, TMSB15B, TPI1, TPT1, TRIO, TTR, UQCRC1, UQCRC2, USP6, VAMP3, VDAC2, YBX1
